Source: Rummagene, which extracts columns of genes from supplementary tables. Genes are given as human symbols even where the study used another organism, and not in the table's order.

Genes (10): RRM1, PLK1, TOP2A, CCNA2, FEN1, AURKB, TYMS, PCNA, CDK1, POLA1
Column: medscimonit-26-e924092.nxml--Gene_symbol
Caption: genes were generated including CDK1, PLK1, AURKB, PCNA, CCNA2, TOP2A, FEN1, TYMS, POLA1, RRM1 (**Table 2**)  Topological parameters of the targetsCDK1PLK1AURKBPCNACCNA2TOP2AFEN1TYMSPOLA1RRM1

Paper: PMC7341694
